Gene lists read by software from the paper's tables and supplementary files (Rummagene). Names were converted to human gene symbols, whatever the organism studied; row order is not kept.

Genes (426): A1CF, ABCE1, ABHD16B, ABLIM3, ACO2, ACTR6, ADAD1, ADAM17, ADAMTSL3, ADCY7, ADGRV1, AEBP1, AFAP1L1, AGAP2, AGTRAP, AHDC1, AIDA, AKR1B10, ANKIB1, ANO1, ANO4, AP2A2, ARFRP1, ARHGAP19, ARHGAP9, ARHGEF11, ARID3B, ASB16, ASF1B, ASTN1, ATP6V0A1, ATP6V1B1, ATRN, ATXN7L3, AVIL, AZIN1, B3GNT3, BCL2L1, BHLHE23, BICD2, BLTP1, BLTP3B, BLVRB, BPIFA1, BPIFA3, BPIFB1, BRAP, BRD3, BROX, CABLES1, CAMK1G, CBFA2T2, CC2D1A, CCDC124, CCDC159, CCDC171, CCDC66, CCSER1, CD151, CD207, CD22, CDC5L, CDK4, CDK6, CDRT4, CEP128, CFAP184, CHID1, CHRNA4, CISD2, CKAP4, CLASP1, CLEC12A, CLK3, CLP1, CMSS1, CNOT4, COASY, COL14A1, COL20A1, COL4A4, COL9A3, COMP, COX4I2, COXFA4L2, CPSF3, CPZ, CRACR2B, CRHR2, CRLS1, CRTC1, CSF1R, CSMD1, CSRP3, CTDSP2, CTDSPL2, CYP27B1, DBI, DCAF15, DCBLD1, DCBLD2, DCTN2, DDIAS, DDIT3, DDX52, DHDDS, DIAPH1, DIDO1, DNAJC5, DNMT3B, DOCK10, DPYD, DRAXIN, DTNB, DUSP15, EDC3, EEF1A2, EEF1AKMT3, EFCAB8, EHF, EIF3J, ELF2, EMILIN2, ENPP2, EP300, EPOR, ERC2, ETAA1, ETV3, ETV3L, EVI5, EXT1, FAM177B, FAM187B, FAM76A, FBRSL1, FBXL20, FBXO6, FBXW10B, FBXW11, FCHO1, FGFR2, FGR, FILIP1L, FKBP1A, FKTN, FNDC11, FOXK2, FOXS1, FRAT1, FRAT2, GALNT4, GATA5, GCK, GFI1, GID8, GLI1, GLI2, GMEB2, GNPDA2, GOLGA4, GRIK3, GRIP1, GRPEL1, GRXCR1, GUF1, HAMP, HAUS6, HBEGF, HCN4, HELB, HMGN2, HMMR, HOXC4, HOXC5, HOXC6, HPGDS, HPSE2, HSD17B1, IAH1, ID1, IFI6, IGF1R, IL15, IL27RA, IMPA1, INHBC, INHBE, INMT, INSL3, INSL6, IP6K3, IPPK, IRAK3, ITPR3, JAK2, JAK3, JAZF1, KANSL1, KANSL1L, KCNIP1, KCNN1, KCNQ2, KDM7A, KIAA1217, KIF5A, KIZ, KLHL8, KRIT1, KRT18, KRT8, LAMB3, LCT, LEMD3, LHFPL3, LIME1, LIN28A, LRP1, LRRC4, LRRC4C, LRRC71, LRRC8D, LRRIQ3, LSR, MAD2L2, MAG, MAPRE1, MAT2B, MBD6, MCM6, MCM8, MDH1, MED1, MED19, METTL1, METTL15, METTL16, MICOS10, MICU1, MINDY4, MISP3, MLX, MNT, MPP2, MRGBP, MSRB3, MYL7, MYLK2, MYT1, NAA35, NAGLU, NAGS, NARF, NELL1, NKX2-2, NKX2-4, NSFL1C, NTRK2, NTSR1, NUAK1, NXPH4, OGFR, OR2J2, OR2W1, OR4A15, OR4C6, OS9, OTUD4, PALM3, PARP12, PCDHGA2, PCDHGA8, PCDHGB4, PCMTD1, PDCD6IP, PDGFRB, PEAR1, PGM2, PGPEP1, PGPEP1L, PHC3, PHF5A, PLIN2, PLPPR2, PNPLA2, POC1B, PODNL1, POLD2, POLR2L, POR, PPDPF, PPP1R8, PPY, PRKACA, PRKAG2, PRKCI, PRPF6, PRX, PSMC3IP, PTK6, PYY, R3HDM2, RAB10, RAB30, RAB3D, RAB3GAP1, RCAN1, REC114, RETREG3, RFX1, RGL3, RLN3, RNLS, ROS1, RPAP2, RPE, RPL18A, RPTOR, RRM2, RRP15, RTEL1, SAMD1, SAMD10, SBK1, SCRN1, SDCBP2, SERPING1, SERTAD1, SERTAD3, SGSM2, SH3TC2, SHC3, SHMT2, SIL1, SLC16A10, SLC17A9, SLC2A4RG, SLC4A1, SLC4A8, SLC4A9, SLC5A5, SLC5A8, SLC60A2, SLCO4A1, SLIT2, SMARCAD1, SMCHD1, SND1, SNX19, SPG11, SPTBN1, SPTBN4, SRMS, SRR, STAC3, STK39, STMN3, STX12, STYXL1, SWSAP1, SYNPR, SYNRG, TADA2B, TAL2, TAX1BP1, TBC1D14, TCF12, TCF20, TCFL5, TEF, TENT4B, TEX10, TEX48, TGFB2, TMC1, TMEM101, TMEM120A, TMEM132C, TMEM205, TMEM268, TMEM38B, TMUB2, TMX2, TNFRSF6B, TNFSF15, TNKS2, TOB2, TPD52L2, TPX2, TRMT6, TSFM, TSPAN16, TSPAN31, TSPAN4, TSR1, TTLL9, TVP23B, UBE3A, UBTF, UCKL1, UNC80, UQCC2, USF2, USP32, USP6NL, VANGL1, VAX2, WDR45B, WDR5, WIPF3, XPO6, XRN2, YKT6, YPEL4, YTHDF1, ZBTB46, ZC3H7B, ZDHHC13, ZDHHC5, ZFAND3, ZGPAT, ZNF169, ZNF326, ZNF512B, ZRANB3, ZSWIM4
Column: Table1.XLSX-Table_3-Unnamed_4
Caption: Click here for additional data file

Genes (227): ABHD1, ABHD17A, ACOD1, ACTG1, ADAMTSL5, ADGRV1, ADRB2, AFF4, AKT1, ALOX5, ANKMY1, APC2, ARHGAP26, ASB16, ATG2A, ATG4B, ATOSB, ATP13A3, ATP1B2, ATP5IF1, AZIN1, BCL2L1, BCL9L, BORA, BSG, C2CD4C, CAMTA2, CCDC77, CDC14B, CDC34, CDC6, CDK12, CEBPA, CENATAC, CEP170B, CEP85, CFD, CGREF1, CHD3, CHRNE, CLN5, CLYBL, CMSS1, COL17A1, COL8A1, COX4I2, CPN2, CSNK1A1, CXCR5, CYB5D1, CYP2C19, CYSTM1, DARS1, DAZAP1, DIS3, DNAH2, DNAJC8, DNMT3A, DTNB, DTYMK, DUSP15, EFNB3, EHBP1, EHD1, ELANE, ENO3, EYA3, FAAP100, FAAP20, FANCG, FBXL20, FGF22, FILIP1L, FOXR1, FOXS1, FSCN2, GAMT, GIPC1, GJD3, GP1BA, GP5, GPC1, GTSF1, GZMM, HABP4, HCN2, HDAC5, HELB, HIF1AN, HM13, HSPA4, ID1, IGFBP4, IL17B, INCA1, IRAK3, IRS1, JAK1, KCNAB3, KDM5A, KDM6B, KHK, KIF1C, KL, KLF16, LCT, LIPH, LRRC15, LRRTM4, MADCAM1, MAP3K13, MCM6, MED1, MED16, MEX3D, MGME1, MICU2, MIER2, MINK1, MPHOSPH9, MRPL23, MYCBP2, MYLK2, NAA38, NCKAP1L, NDUFB8, NDUFS7, NPLOC4, NR1D2, OSBP2, PACC1, PACSIN2, PARD3B, PAX5, PCDH1, PCSK4, PDE1B, PDRG1, PFDN1, PFN1, PGBD2, PGM1, PIBF1, PIGO, PITPNM2, PKD2L1, PKN1, PLD4, PLK5, POLRMT, POSTN, PPP1R1A, PPP2R5A, PPP2R5B, PREB, PRKCZ, PRTN3, PTAFR, PTGER1, R3HDM4, RARA, REEP6, REM1, REXO1, RHBDD1, RNF126, RNF167, RNF227, RPS15, RPS25, RTN4RL2, SAE1, SCD, SEC31B, SENP2, SESN2, SFR1, SH3BGRL3, SHC2, SIVA1, SKI, SLC25A11, SLC25A33, SLC37A4, SLC43A1, SLC4A1, SLC71A2, SLC9A1, SLK, SMCHD1, SNX5, SPAG7, SPMAP2, SPOCK1, STOML2, TCF3, THAP4, THRB, TIMM10, TMBIM4, TMEM201, TMEM41A, TMEM88, TNS4, TOP2A, TP53, TPGS1, TPX2, TRAPPC4, TRPC4, TSPAN18, TTLL9, UBXN11, UNC13B, UPK2, VCP, WDTC1, WNT8B, WRAP53, XKR7, ZBTB42, ZC3H4, ZCCHC10, ZDHHC20, ZFAND4, ZFHX3, ZIC5
Column: Table1.XLSX-Table_4-Unnamed_5
Caption: Click here for additional data file

Paper: PMC8981028
